Paper: PMC8645358
Source: Rummagene, which extracts columns of genes from supplementary tables. Genes are given as human symbols even where the study used another organism, and not in the table's order.

Column: 3580090.f1.docx-0-Gene_name
Caption: Table S1: the descriptions of the differential proteome. Table S2: differential proteins between F1 and CON stage of hepatic fibrosis. Table S3: differential proteins between F2 and CON stage of hepatic fibrosis. Table S4: differential proteins between F1 and F2 stage of hepatic fibrosis. Table S5: differential proteins between F2 and F3 stage of hepatic fibrosis. Table S6: differential proteins between F3 and F4 stage of hepatic fibrosis. Table S7: KEGG pathway analysis of the identified differential proteins of hepatic fibrosis. Table S8: PPI network analysis between hepatic fibrosis stages. Figure S1: functional annotation of proteins with GO between F2 and F3 stage of hepatic fibrosis. Figure S2: functional annotation of proteins with GO between F3 and F4 stage of hepatic fibrosis. Figure S3: PPI of differentially expressed proteins between F2 and F3 stage of hepatic fibrosis. Figure S4: PPI of differentially expressed proteins between F3 and F4 stage of hepatic fibrosis  Click here for additional data file
Genes (120): ADRA1D, AFG2A, AHSG, ANKHD1, APCS, APMAP, ATXN2, BLVRB, C4A, C9orf72, CADM1, CALM2, CARD6, CAT, CAVIN2, CCDC137, CD109, CDC45, CDH2, CDH5, CDHR2, CDKL1, CFAP70, CFD, CFHR1, CFL1, CILP2, CNDP1, COL1A1, COL1A2, COL3A1, CORO1A, CPQ, CRMP1, CTBS, CTDSP1, CTSZ, DHX29, ECM1, FABP1, FCN2, FGL2, FLNA, FUCA2, GAN, GNPTG, GPI, H2AJ, H2BC12, H3C1, H4C1, HEG1, HNRNPCL1, IGFALS, IL1RAP, IL6ST, JCHAIN, KIF23, KNG1, KRT1, KRT16, LAMC1, LARS1, LCP1, LDHA, LGALS3BP, LMAN2, LPA, LRP1, LRRC63, LRWD1, LSAMP, LTF, MCAM, MGA, MYH10, NCAPH2, OLFM1, OR5A2, ORM2, PARD3, PDLIM5, PLTP, PODXL, PPIA, PSAP, PSMC2, RAD54B, RBFA, RBP4, RPGR, SAA4, SCRIB, SELP, SERPINA10, SERPINE1, SERPINF2, SERPING1, SOD1, SOD3, SSC5D, STIL, TALDO1, TBX18, TGOLN2, TIE1, TNR, TPM3, TRDN, TREML1, TRPV4, TTLL8, TUFM, UMOD, VASP, YWHAZ, ZDBF2, ZNF407, ZNHIT6, ZZEF1

Column: 3580090.f1.docx-7-GENE
Genes (74): ADRA1D, AHSG, APCS, ATXN2, C4A, C9orf72, CADM1, CALM2, CAT, CAVIN2, CCDC137, CD109, CDC45, CDH2, CDH5, CFD, CFHR1, CFL1, COL1A1, COL1A2, COL3A1, CORO1A, CRMP1, DHX29, FABP1, FGL2, FUCA2, GNPTG, GPI, H2BC12, H3C1, H4C1, HEG1, IGFALS, JCHAIN, KNG1, LAMC1, LARS1, LCP1, LDHA, LGALS3BP, LPA, LRRC63, LRWD1, LTF, ORM2, PARD3, PDLIM5, PLTP, PODXL, PPIA, PSMC2, RBFA, RBP4, RPGR, SAA4, SCRIB, SELP, SERPINE1, SERPINF2, SERPING1, SOD1, SOD3, TALDO1, TBX18, TIE1, TNR, TPM3, TRDN, TRPV4, UMOD, VASP, YWHAZ, ZNF407

Column: BMRI2021-3580090.nxml--Gene_name
Caption: showed lower abundance in F3, and 22 were increased in F3 compared to F4 (**Table 3**)  Differential proteome biomarkers identified between F3 and F4 stage of human hepatic fibrosisHIST1H2BKPSAPHIST1H3ASERPINE1TALDO1ADRA1DGPIIGLV1-51LDHAJCHAINCORO1AYWHAZVASPMGATPM3SOD3LCP1LSAMPOR5A2TRDNTIE1CDH2CCDC137LARSAHSGCDH5FGL2CARD6SERPINF2IL6STSERPING1PARD3PODXLKNG1CDKL1FUCA2CADM1CFDIGHG4PSMC2RPGRCFHR1TBX18CDHR2ZNF407ATXN2
Genes (44): ADRA1D, AHSG, ATXN2, CADM1, CARD6, CCDC137, CDH2, CDH5, CDHR2, CDKL1, CFD, CFHR1, CORO1A, FGL2, FUCA2, GPI, H2BC12, H3C1, IL6ST, JCHAIN, KNG1, LARS1, LCP1, LDHA, LSAMP, MGA, OR5A2, PARD3, PODXL, PSAP, PSMC2, RPGR, SERPINE1, SERPINF2, SERPING1, SOD3, TALDO1, TBX18, TIE1, TPM3, TRDN, VASP, YWHAZ, ZNF407
